Paper: PMC4449482
Source: Rummagene, which extracts columns of genes from supplementary tables. Genes are given as human symbols even where the study used another organism, and not in the table's order.

Column: cln-70-03-196.nxml--Time_min
Caption: and cardiac index increased by less than 15% after discontinuing sevoflurane, without significant differences (**Table 3**)  Hemodynamic and ventilatory variables during emergence (N = 32)HRMAPCOCITPRETCO2
Genes (5): HR TPR SGSM3 AQP1 NDUFB6
